Paper: PMC11417472
Gene lists read by software from the paper's tables and supplementary files (Rummagene). Names were converted to human gene symbols, whatever the organism studied; row order is not kept.

Column: HEM3-8-e70005-s001.docx-4-Up-regulated_genes_in_CIN_PMN-MDSCs
Genes (110): ACADVL, ACO2, ACP6, ATP1B3, BCAP31, BLVRB, C3, C6orf89, CASP8, CCNL2, CCNT1, CCT3, CD86, CEACAM1, CETN2, CHIT1, CLU, COG8, COMMD6, COPS9, CPD, CRTAP, CTSH, CXCR4, CXorf65, DOK2, FBXO44, FFAR2, GAS7, GSN, HCAR2, HIC1, HSPA8, IFT172, IKZF5, IL1R2, IL6, IMPDH1, IRF8, JUN, KBTBD8, KIAA1958, LDHB, LILRB1, LRP10, MAP2K7, MBTPS1, MDM2, MTA2, MZT2B, NAA20, NFATC3, NFIC, NIBAN1, NKX3-1, NR4A1, NRAS, OBI1, OCIAD1, POLR2L, PPM1B, PRNP, RAN, RBIS, RBM47, REM2, REXO1, RNF19A, RNF2, RNF8, RPL18A, RPS2, RPS4Y1, S100A10, SH3BP2, SH3YL1, SIGIRR, SLC38A9, SLC6A6, SLC8B1, SMG9, SMIM8, SNRPC, SORT1, SRGAP2B, SRI, SRSF6, SSR4, STK11, TCP11L1, TGM3, TLR1, TMEM265, TMT1A, TPCN1, TREM1, TRIM52, UBAP1, UBE2B, ULK1, ULK4, VDAC1, WDFY4, YPEL3, ZCCHC8, ZDHHC18, ZNF207, ZNF461, ZNF600, ZNF701

Column: HEM3-8-e70005-s001.docx-4-Up-regulated_genes_in_CIN_PMN-MDSCs_1
Genes (115): ABAT, ADGRG5, ALDH16A1, APEX1, ASGR1, ATP5F1E, BAP1, BCL3, C15orf61, CCAR2, CCDC120, CCR2, CD244, CD36, CD52, CDC42EP3, CHTF8, CLEC1B, CMTM2, CNPY2, COPS2, CPQ, CRABP2, CRIP3, CTBS, CYRIB, DCAF5, DENND10, DERL1, DUSP10, DUSP2, EMC10, ENOPH1, FAM78A, FNBP4, GORASP2, GPR180, GUF1, H1-2, HNMT, IL1B, IL4R, ITM2B, JMJD1C, KLF11, KMT2D, LIPT1, LITAF, MICAL1, MKNK2, MMRN1, MPZ, MRPL12, MS4A6A, MTHFSD, MYDGF, MYO7A, NCF4, NDST2, NDUFS3, NFRKB, NOAZFP, NUDC, OSER1, PCK2, PHPT1, PHTF1, PID1, PIH1D1, PILRA, PLAGL1, POLR1G, PSEN2, PSMD2, RAB32, RAB3GAP2, RAB4A, RALBP1, RALGAPA2, RASSF1, RESF1, RNASE2, RPS27L, RSBN1L, SGCB, SMIM3, SNAI3, SNX2, SORL1, SPI1, SRSF7, ST14, STX3, SUPT6H, TRAF3IP3, TRIM44, TRIM59, UBE2Z, UGDH, VAMP8, VPS8, WDR13, WWOX, YPEL5, ZFP69, ZFYVE21, ZMYM5, ZNF12, ZNF267, ZNF354A, ZNF428, ZNF460, ZNF628, ZNF831, ZNFX1

Column: HEM3-8-e70005-s001.docx-4-Up-regulated_genes_in_CIN_PMN-MDSCs_2
Genes (106): ABCD3, ADM, AFG2B, AGPAT4, AP1G2, APRT, AQP9, ARHGAP25, ARID3B, ASGR2, AVPI1, BACH1, BANF1, BANK1, BAZ2B, CARD9, CASP10, CBX1, CCDC25, CEP290, CHD1, CHSY1, CLK1, CSPP1, CSRNP1, DDIT3, DDX10, DNMBP, DPCD, DPP7, EIF6, ENGASE, ESYT2, EZH2, F5, FADS1, FAM117A, GATAD1, GLT1D1, GPHRA, GPR183, GTF3C6, HAUS2, HIF1A, HTT, IGF2R, IL7R, INTS10, ITPRIPL2, KEAP1, KLHL18, LCP2, LYZ, MANF, MARCKS, MARVELD1, MBOAT7, MIX23, MRPS34, MZT2A, NBPF9, NISCH, NR4A2, OTUD6B, PARP8, PDPK1, PFKFB3, PHF10, PHF3, PLEKHG3, POLB, PPP4R2, PRKX, PRRC2C, PSMB5, PYCR2, RAB11FIP1, RIN2, RIPOR2, RNF19B, RSPRY1, RUFY2, SAE1, SLC26A2, SMAP1, SPG7, SPTLC1, SPTSSA, STK10, SWT1, SYNE3, TET2, TMEM129, TMEM205, TP53BP2, TPMT, TRIM33, TXLNA, UIMC1, VPS16, VPS51, WDR6, WRNIP1, ZFYVE27, ZNF256, ZNF383

Column: HEM3-8-e70005-s001.docx-4-Up-regulated_genes_in_CIN_PMN-MDSCs_3
Genes (113): AMT, ANKRD13A, ARHGEF10L, ARRDC3, ATXN7L3B, BASP1, BAZ2A, BMX, BOD1L1, BORCS7, C1orf115, CAMK2G, CCNB1IP1, CDC123, CDYL, CHMP2B, CIRSR, CLCN2, CLEC7A, CMTM6, CREB5, CXCL2, DOK4, EIF4EBP1, ENTR1, EPSTI1, ETHE1, EXOSC8, FBH1, FMNL1, FOXK1, FYTTD1, GABARAPL1, GAS2L1, GLUL, GPAA1, GPATCH4, HDDC2, ICAM2, IMMT, JUP, KATNBL1, LAT, LDLRAP1, LETM1, LGALS2, LSMEM1, LYST, MARCHF8, MED25, METAP1, METTL23, MIDN, MIER3, MRPL14, MTCH2, MVD, MYBBP1A, N4BP1, NDUFS1, NLRP3, NNT, OAS3, PARP1, PATL1, PLEKHA3, PLEKHM3, PMPCA, PNP, POLR3GL, PPA1, PXYLP1, RAB18, RBPJ, RCC1, RGCC, RLF, RMI1, RNASEK, RNF141, ROPN1L, RUNX2, S100P, SCCPDH, SCML4, SLU7, SPAG9, SPHK1, SRRD, STEAP4, STX17, TANK, TBC1D30, TDRD3, TLE3, TPRKB, TRAPPC10, TRIM4, TRMT2B, TRNAU1AP, TTYH2, UBTD2, USP25, VAPA, VEGFB, VGLL4, WDR5, YY1, ZNF146, ZNF37A, ZNF619, ZNF655, ZNF846

Column: HEM3-8-e70005-s001.docx-4-Up-regulated_genes_in_CIN_PMN-MDSCs_4
Genes (114): ABCD4, ACTN1, ACVR2A, ADAM8, AHDC1, AKAP1, ANKRD49, ARRDC4, ATG14, ATXN7L1, ATXN7L2, BCR, BID, BLOC1S2, CD46, CDC42BPA, CDK17, CEP19, CFAP92, CMAS, CNN2, COG5, COL9A3, CPNE8, CRAMP1, CYP4V2, DCTD, DCUN1D5, DEPDC5, DESI1, DGAT2, DNAJC27, DRC12, DYNC1LI1, EBLN2, ENTPD7, FAM234A, FBXO38, FCGR3A, FUNDC2, GATC, GGCT, GNA13, GNB2, GNL3, GOLGB1, H2AC20, H2AZ1, H3-3B, HMG20A, IDS, IRAG2, JARID2, JDP2, KBTBD3, KCTD3, KDM5D, KIAA0586, KRI1, LMNB1, LRRC8C, LUZP1, MADD, MAP7D1, MAPK7, MOCS2, MRPL10, MRPS12, MRPS16, MYPOP, NAXE, NFYA, NOP10, OAZ2, ORAI3, PAPSS2, PGM3, PKD1, PNPT1, PPM1K, PRKRA, RAP2A, RASA1, RELL2, RGS1, RNASEH2A, RNF149, RSKR, RTL6, SBF2, SCOC, SLC25A32, SLC25A37, SLC52A2, SMCHD1, SOD2, SP3, SPIN1, STAG1, STX8, TBL1XR1, TDP2, TECPR2, TMEM218, TRMU, TSC22D4, TULP4, TUT7, UBR1, WDR44, ZMPSTE24, ZNF490, ZNF91, ZUP1

Column: HEM3-8-e70005-s001.docx-4-Up-regulated_genes_in_CIN_PMN-MDSCs_5
Genes (112): ABTB3, ADHFE1, AIDA, AIMP2, ALG8, ANKS3, APH1B, AZIN1, BBC3, BCLAF1, C17orf107, C19orf12, CAMK1D, CCDC146, CCDC167, CD8A, CDK5RAP1, CHTF18, CNFN, CSF2RB, CTIF, CXCL3, DENND3, DEXI, DHX35, DOHH, DUSP28, ERCC4, ERGIC1, ERN1, FOXO3B, FRS2, GET4, GNA11, IKBKE, ITPR2, JMJD4, KDM4C, KIF9, KLF7, LARS2, LMTK1, MAK, MAP3K6, MAPDA, MED16, MEMO1, MLST8, MOB3B, NAA50, NABP1, NAMPT, NCOA4, NME4, NTAQ1, OGFR, OTX1, PABIR1, PALLD, PCNX2, PECAM1, PELI3, PIK3R6, PINX1, PIP5K1A, PLIN5, PNRC1, POP5, PPOX, PPP2R1B, PRKAR2A, PROCA1, RAB2A, RASSF2, RB1CC1, RBM25, RBMXL1, RFNG, RGS2, RIF1, RIT1, RMDN2, RPRD1B, RRAD, RRP1B, SDCBP, SDHB, SLC15A4, SLC16A6, SLC29A1, SQLE, SRXN1, TBL1X, TFAP4, THAP7, TMEM150A, TMEM229B, TMEM88, TNFRSF8, TRAF3IP2, TUBB2B, TYW5, UBE2W, WDR18, YJU2, ZC3H12A, ZC4H2, ZDHHC8, ZMYM1, ZNF629, ZNF766, ZZZ3

Column: HEM3-8-e70005-s001.docx-4-Up-regulated_genes_in_CIN_PMN-MDSCs_6
Genes (111): AAAS, ACO1, ACVR2B, ANGEL1, ARHGAP15, ARSA, ATAD3A, BAG3, BBS10, BTNL8, C1orf53, C9orf85, CENPU, CEP63, CFAP97, CHAMP1, CIC, CLN5, CLPB, COQ10A, CPED1, CREBBP, CREBRF, CUL9, CYSTM1, CYTH3, CYTH4, DGLUCY, DHX40, DOP1B, DSN1, ERF, EXO5, FAM216A, FBXO4, FCGR2A, GAS2L3, HAPLN3, HAUS3, HEATR3, HIRIP3, IBA57, ICAM1, ICAM3, IFITM2, IFTAP, IL1RAP, ITM2A, ITPR3, JKAMP, LARP7, LIMK2, LRRC61, LYRM9, MAML2, MCM8, MIA2, MKRN1, MORN2, MRPS11, MTMR2, MYNN, NEK3, NFXL1, NIPBL, NR1D1, NR6A1, OCIAD2, PDSS1, PF4V1, PLD1, POLR3D, PPIP5K2, PREX1, PRIMPOL, PRKCI, PUSL1, RBCK1, RBMS1, RPRD1A, RYBP, SAPCD2, SCNN1D, SEC24D, SERINC2, SH2D1A, SIK1, SLC19A2, SLC25A14, SLC25A38, SLCO4C1, SMIM29, SNN, STK17A, STK40, SUPT4H1, TAB2, TMCC3, TMEM38B, TMEM51, TMTC3, TOP2A, TRMT61A, TRPM4, TSPYL1, USP45, XPO6, ZDHHC9, ZFY, ZNF300, ZNF687

Column: HEM3-8-e70005-s001.docx-4-Up-regulated_genes_in_CIN_PMN-MDSCs_7
Genes (107): ABCA1, ACSL1, ADGRD1, ALDH7A1, ANKRD11, ASNS, ATAD5, BCL6, BOLA1, CAMKK1, CBR4, CDK2, CFAP68, CMSS1, COMMD8, CRY1, CSF3R, CXCL1, DBT, DCAF1, DHODH, DIMT1, DKC1, DLST, EBAG9, ELL, ELP6, ENC1, ENOSF1, EPHB4, EXOSC6, FBXL19, FEZ1, FLOT2, GMEB2, GMFB, ID1, IKZF4, IP6K1, IZUMO4, JAG1, KDM6B, LAMP2, LCMT2, LRWD1, LTBP1, MAP4K3, MED28, MME, MPV17L2, MRPL50, MTFMT, MTG1, NBPF10, NBPF12, NCDN, NUDCD1, OGG1, OLR1, PAIP2, PANX1, PAX8, PDCL3, PELI1, PGP, PHC2, PI4K2A, PLK1, PLK3, PMP22, PPP1R2, PRMT6, PROSER2, RAB40B, RAB5A, RAP1A, RIDA, SECISBP2, SEPTIN8, SESN3, SETD6, SLC33A2, SMC2, SPACA6, SPINDOC, STK36, TAF2, TAOK2, TBX19, THOC3, TMEM167B, TMEM53, TNFRSF10C, TRDMT1, TSHZ3, TSPYL4, WDR5B, YIPF2, ZBTB16, ZHX1-C8orf76, ZNF44, ZNF521, ZNF527, ZNF550, ZNF577, ZNF585A, ZNF776

Column: HEM3-8-e70005-s001.docx-4-Up-regulated_genes_in_CIN_PMN-MDSCs_8
Genes (104): ABCG1, ACVRL1, ADAMTS5, ADGRE2, AGAP6, ANG, B4GALT5, BEGAIN, BLZF1, C16orf86, C19orf33, CALCRL, CAPN12, CCDC71L, CCR5, CDC7, CDK13, CHI3L1, CIAO3, COG6, COQ7, CYP2S1, DCUN1D4, DGCR8, ECE1, EFHD2, EFNA4, ELK1, EPM2A, EXD3, FANCE, FGGY, FOXP4, GPRIN3, HCAR3, HIF1AN, HNRNPL, HSDL1, IFITM1, IFITM3, IFT46, IQSEC1, JAG2, KCNMB1, KLHL26, KPTN, LYN, MAFK, MAK16, MKI67, MNAT1, MSR1, MYO7B, NCAPD3, NOL3, NT5C3B, NUDCD2, PC, PLXNC1, PNO1, PRMT3, PROK2, PSMG1, PTBP2, PTRH1, QSOX2, RAB8A, RNF13, SAMD4A, SCAP, SEMA4C, SIK2, SLC1A4, SLC25A16, SLC44A2, SLC45A4, SLC50A1, SLC5A6, SRPK2, STAG2, STK32B, SVIL, TBC1D14, TGM2, THOP1, TIMELESS, TPST1, UBR3, UNC119, UQCC4, YLPM1, ZFP3, ZG16B, ZNF224, ZNF236, ZNF34, ZNF440, ZNF558, ZNF564, ZNF574, ZNF615, ZNF671, ZNF683, ZNF737

Column: HEM3-8-e70005-s001.docx-4-Up-regulated_genes_in_CIN_PMN-MDSCs_9
Genes (109): ABLIM3, ALG14, APCDD1, ATP10A, BBS4, BLTP1, BMF, BRWD3, BTBD3, C17orf100, CD209, CD320, CEBPB, CELSR2, CHD2, CHD9, CHM, COL18A1, COXFA4L3, CTPS1, CTSK, DDX41, DHRS7, DNAJA4, ECT2, EDARADD, EOGT, EXOG, EXOSC2, F2R, FANCG, FBXO6, FNDC3B, FRAT2, FRMD3, GAK, GALK1, GPATCH3, HBP1, HLA-DRB5, HOXA5, HSD17B11, HSDL2, IL1A, INCENP, IQCN, IRF2BPL, KIF27, KIFC3, LYPD3, MARCHF2, MCTP2, MFGE8, MMP17, NET1, NFAT5, NHSL1, NR2C1, NUDT11, OXCT1, PANX2, PDE6H, PER3, PLEKHG4, PPP2R5C, PTEN, R3HDM4, RARA, RNF214, ROCK1, RPA4, RXYLT1, SEPTIN10, SFXN2, SIAE, SLC22A16, SLC25A30, SP4, SPATS2L, SPIN4, ST6GALNAC3, STRADB, SYNJ2, TAGLN2, TEPSIN, TGFBR2, TIGD3, TIRAP, TMCO4, TNNI2, TSG101, TUBB2A, UEVLD, URB1, USP35, UTY, WARS2, WWC2, ZBTB41, ZKSCAN4, ZNF222, ZNF248, ZNF365, ZNF579, ZNF674, ZNF717, ZNF765, ZNF786, ZSWIM6

Column: HEM3-8-e70005-s001.docx-5-Up-regulated_genes_in_CIN_M-MDSCs
Genes (23): CLK3, DLC1, FOSB, GRAMD1C, HELZ2, IP6K2, NEMP1, NLRP3, NR4A2, PPP1R15A, RFC3, RGCC, RPS4Y1, SH2D3C, SIN3B, SIRT7, SPN, TFCP2, TREM1, TRIB1, USP19, ZFY, ZNF398

Column: HEM3-8-e70005-s001.docx-5-Up-regulated_genes_in_CIN_M-MDSCs_1
Genes (20): ACKR3, ARAF, BAK1, CATIP, CENPO, GTF3C1, IL1RN, KIAA1549, NUDT5, PBXIP1, PNP, POLD2, PTGS2, RHEBL1, RNF125, SEMA4B, SLAMF7, SLC18A2, SLC45A4, UNC5B

Column: HEM3-8-e70005-s001.docx-5-Up-regulated_genes_in_CIN_M-MDSCs_2
Genes (20): ADGRE3, ATP2B3, CD8A, CXCL3, GNLY, HES1, HIVEP2, HLA-C, HOMER2, HSD17B13, IKZF3, JUP, LAT, MAFF, NKG7, RBM43, TMEM63B, TP53INP2, ZNF624, ZNF630

Column: HEM3-8-e70005-s001.docx-5-Up-regulated_genes_in_CIN_M-MDSCs_3
Genes (21): ANXA2R, CAPS, DAPK2, EREG, FGF11, FHL1, GALM, GZMK, HLA-DRB5, INSL3, KLRB1, NAPRT, PIK3R6, PLEKHM1, PTGES, SFXN2, SGCB, TACO1, TSEN2, TUBB2A, UNC5CL

Column: HEM3-8-e70005-s001.docx-5-Up-regulated_genes_in_CIN_M-MDSCs_4
Genes (21): ALS2, CC2D2A, CDCA7L, CNNM2, CPA3, DEFA4, DNAAF1, EMILIN1, FANCM, GTPBP6, LAMC1, LY9, MIPEP, NCAM1, NMB, PATL2, PEX10, RASGRP1, RNH1, RORA, ZNF502

Column: HEM3-8-e70005-s001.docx-5-Up-regulated_genes_in_CIN_M-MDSCs_5
Genes (21): CCNA1, CFAP92, CNTNAP1, DUSP4, EIF1AY, ENPP3, GBA1, HRH4, LETM2, MDK, MLLT3, MMRN1, MRPL39, NANP, PCSK6, PERP, POLA1, TCL1A, TIAM2, TTC21B, ZNF701

Column: HEM3-8-e70005-s001.docx-5-Up-regulated_genes_in_CIN_M-MDSCs_6
Genes (20): APBA2, ARGFX, B4GALT2, CBLL1, CEACAM1, CHRNA10, CLEC4F, DGKG, FIGNL1, GFRA2, GNE, JAG2, LRRC36, LRRTM2, P2RY10, PBX4, POLR3F, SLC14A1, XAB2, ZFP62

Column: HEM3-8-e70005-s001.docx-5-Up-regulated_genes_in_CIN_M-MDSCs_7
Genes (21): ALDH1A1, APBB1, CCDC117, CCNB1, CD28, CENPV, FLT1, GPR171, HLA-A, IFNAR2, MORC3, MREG, MYLK3, NEB, RAB36, TLR1, TUBB, UBE2S, ZNF222, ZNF256, ZNF853

Column: HEM3-8-e70005-s001.docx-5-Up-regulated_genes_in_CIN_M-MDSCs_8
Genes (20): ACP6, ARL4D, BACH1, CDK20, JKAMP, MTERF2, NUDT12, PNMA3, PNRC2, PRR5, SIRT4, SLC39A14, SMPDL3B, ST8SIA4, TOGARAM2, TRIM13, TXNRD1, VANGL1, WDR11, ZNF507

Column: HEM3-8-e70005-s001.docx-5-Up-regulated_genes_in_CIN_M-MDSCs_9
Genes (18): AGFG2, ARMCX1, B3GALT4, CDKN2D, CTBS, DDX3Y, GCSAML, MAP1LC3A, MATK, MCM4, OLR1, PGBD4, RASGRP3, SH3BGRL, SLC15A4, SNN, TMEM14B, ZNF140
